Source: Rummagene, which extracts columns of genes from supplementary tables. Genes are given as human symbols even where the study used another organism, and not in the table's order.

Genes (6): CCL2 CTSC CXCL12 IGF2BP1 LOXL2 VEGFA
Column: MCO2-6-e70248.nxml-TABLE_2-Molecular

Paper: PMC12134401
